Gene lists read by software from the paper's tables and supplementary files (Rummagene). Names were converted to human gene symbols, whatever the organism studied; row order is not kept.

Genes (683): ABCA1, ABCE1, ABHD4, ABR, ABTB1, ACAT1, ADAMTS5, ADAMTS9, ADAR, ADCK5, ADGRG6, ADSL, AEN, AFF4, AGO4, AGPAT4, AHNAK, AHR, AIMP2, AKIP1, AKT1, AKT3, ALDH18A1, ALG2, ALG3, ALS2CL, ANGPTL4, ANKRD22, ANO1, ANO6, AOC2, AP1G2, APAF1, APLN, APPL1, APPL2, AQP3, ARHGAP42, ARHGEF19, ARHGEF3, ARHGEF40, ARID2, ARID4B, ARID5B, ARMC10, ARRDC3, ARRDC4, ASAP1, ASB16, ASS1, ATAD3A, ATF2, ATF3, ATG14, ATOSA, ATP2B1, ATP5MC1, ATP5MC3, ATP6V1C2, ATP7B, AURKA, AVL9, BACH1, BAG2, BASP1, BAX, BAZ1A, BAZ2B, BBC3, BCL2L11, BIK, BMF, BOLA3, BRI3, BSPRY, BTG2, BYSL, C11orf52, C1orf116, C2CD3, C5orf34, CACFD1, CAD, CALCOCO1, CASP2, CBX7, CCDC120, CCDC86, CCN5, CCND1, CCNG2, CCNI, CCNL1, CCP110, CCSER2, CD14, CD1D, CDC14B, CDC20, CDC25A, CDH1, CDK19, CDKN1B, CEBPB, CEBPD, CEP170, CHAC1, CHAF1B, CHI3L1, CHIC2, CHID1, CHKA, CHMP4C, CHRDL2, CIRSR, CITED1, CITED2, CLASP2, CLDN3, CLDN4, CLIC6, CLK1, CLSPN, CLUH, CMPK2, CNBD2, CNDP2, CNNM4, CNPPD1, CNST, COG8, COL7A1, COL9A1, COX15, CP, CPD, CPEB1, CPQ, CREBL2, CREBRF, CSNK1E, CSNK1G1, CTSA, CTSV, CTXN1, CX3CL1, CYC1, CYCS, CYP24A1, CYP39A1, DCPS, DCTD, DCTN5, DDAH1, DDOST, DDX27, DEDD2, DENND2B, DES, DHCR7, DIPK1A, DIXDC1, DLAT, DMXL2, DNAAF10, DNASE2, DOCK7, DQX1, DRD4, DSTN, DSTYK, DTNBP1, DUSP16, DVL3, DYNLL1, DYRK1B, EDNRB, EFNA1, EFNA4, EFNA5, EFR3B, EGLN3, EGR1, EIF2B3, EIF5A, ELAC2, EMID1, ENDOD1, EPHX1, ERBB3, ERP44, ESD, ESYT2, ETS2, EXTL1, F3, FADS1, FADS2, FAM107B, FAM114A1, FAM13B, FAM20A, FAM20C, FAS, FAT2, FAXC, FBP1, FBXL20, FBXL3, FBXO32, FCHO2, FDX1, FGD1, FGD3, FH, FHL2, FICD, FITM2, FKBP11, FLCN, FMN1, FNDC7, FNIP1, FNIP2, FOSL2, FOXJ2, FRAT2, FRYL, FTH1, FZD3, GABARAPL1, GADD45A, GALE, GALNT12, GARNL3, GART, GATA3, GCNT1, GCSH, GDA, GGCX, GJB6, GMPPB, GNL3, GNL3L, GOLIM4, GPCPD1, GPD1, GPM6B, GPR137C, GPRC5B, GRAMD2B, GRB7, GSTK1, GTF2H3, GTF3C5, GTSE1, H2AZ2, H2BC10, HECA, HEG1, HES6, HID1, HIPK2, HLA-A, HMGA1, HMGCLL1, HMOX1, HSCB, HSD17B11, HSPA9, HSPD1, HUNK, HYOU1, IDH3A, IER3, IFNGR2, IFRD1, IFRD2, IFT81, IGFBP5, IKZF4, IL15, IMPDH1, INTS1, INTS11, IP6K2, IPO4, IRS2, ISG20, ITGA8, ITGB8, ITPR1, JADE3, JAK2, JMJD1C, KANK4, KCTD18, KDM3A, KDM5A, KDR, KHDRBS3, KLF11, KLF6, KLHL24, KLHL29, KPNA2, KRT18, LAMB1, LARGE2, LDB3, LDLRAD3, LDLRAD4, LGALS3BP, LGR4, LIF, LIMA1, LIN9, LMO7, LRCH1, LRP8, LRRC59, LRRN2, LRSAM1, LTBP1, LURAP1L, LYAR, LYN, MAF1, MAFF, MALRD1, MAN2A1, MANF, MAP3K2, MAP3K8, MAP4K4, MAPK13, MAPK3, MAPK4, MARCKSL1, MARVELD2, MBP, MCM5, MDGA1, MDK, METAP1D, METTL1, MEX3A, MEX3D, MGMT, MICAL3, MID1, MID2, MIGA2, MKI67, MKRN1, MLLT3, MLX, MMP28, MOGS, MON1A, MPPED2, MPZL1, MRPL41, MTRR, MXI1, MYBBP1A, MYO19, MYO6, N4BP2L1, NAB2, NBEAL2, NCALD, NCOA2, NDEL1, NDUFAB1, NECTIN4, NEDD4L, NID2, NIFK, NOC2L, NOL6, NOP2, NOP56, NOTCH1, NOTCH3, NR1D2, NREP, OAS1, ODC1, OGFOD1, OPHN1, OSBPL7, OSBPL8, OSTC, OTUD4, OXNAD1, P4HA2, P4HB, PA2G4, PAK1, PAN3, PAXBP1, PBRM1, PBX1, PCK2, PCMTD2, PDE4B, PDK4, PDLIM4, PDS5B, PFDN4, PFKFB3, PGLYRP1, PGM2L1, PHF13, PHF14, PHLDB1, PIDD1, PIGU, PIGX, PIK3C2A, PIK3CB, PIK3IP1, PIK3R1, PKD2L2, PKIG, PLEK, PLEKHA5, PLEKHF1, PLEKHS1, PLPP5, PLPPR3, PNPLA7, PNRC1, POLD3, POLR1A, POMGNT1, POP4, PPAN, PPFIBP2, PPIL6, PPP1R15A, PPP1R3E, PPP2CB, PPRC1, PRMT5, PRRC1, PRRX2, PRSS16, PRXL2C, PSD4, PSRC1, PSTPIP2, PTCH1, PTGS1, PTPRA, PTPRK, PYCR2, QSOX2, RAB11FIP5, RAB12, RAB3A, RAD9A, RADIL, RAMP1, RANGAP1, RASA2, RASSF4, RASSF6, RB1CC1, RBP7, RCE1, RDM1, REPS2, RESF1, RET, REV1, RFFL, RFNG, RHOB, RHOC, RHOQ, RICTOR, RIN2, RNASE1, RNF103, RNF121, RNF183, RNF19A, RNF19B, RNF38, RNF39, RNFT2, RPN1, RPN2, RRM2, RRP12, RSPO1, RUFY2, RUFY3, RUNX1, SAP30L, SAPCD2, SASH1, SAT1, SCAPER, SCARB2, SCD, SCFD1, SCNN1A, SDF2L1, SEC13, SEC23B, SEC31A, SEC61A1, SEC61B, SEC61G, SEMA6D, SEMA7A, SERINC5, SESN3, SESTD1, SETD6, SGK2, SH3YL1, SIPA1L3, SIRT1, SIX5, SLC16A2, SLC17A9, SLC25A12, SLC25A22, SLC25A27, SLC25A45, SLC25A5, SLC26A11, SLC29A1, SLC2A8, SLC35A4, SLC35C1, SLC36A4, SLC38A10, SLC38A3, SLC43A2, SLC44A1, SLC49A4, SLC5A5, SLC5A6, SLC5A8, SLC75A1, SLC7A1, SLC7A10, SLC7A2, SLC8B1, SLPI, SMAD1, SMAD4, SMIM1, SMYD5, SND1, SNTB2, SNUPN, SNX3, SNX33, SOCS3, SORBS2, SOWAHA, SOX4, SPOUT1, SPPL3, SREBF1, SRM, SRP68, SRPRB, SSR1, SSR2, ST3GAL1, ST3GAL4, STARD13, STEAP3, STIMATE-MUSTN1, STIP1, STT3A, STX18, SUCLG1, SULF1, SUPT4H1, SYNPO, SYNPO2, TANC2, TASOR, TBC1D13, TBC1D17, TBL1XR1, TBL3, TBPL1, TCAF2, TCP11L2, TEAD2, TFAP2C, TGIF1, THBD, THBS1, THOP1, TIGAR, TIMP2, TINAGL1, TIPRL, TIRAP, TLR4, TLR5, TM4SF1, TM7SF3, TMEM125, TMEM144, TMEM165, TMEM182, TMEM231, TMEM43, TMEM51, TMEM86A, TMEM87B, TMPRSS6, TNFSF10, TNK2, TNKS2, TNNI3, TNPO1, TOB1, TOMM40, TOP2B, TP53INP1, TPH1, TPRA1, TPRN, TRIM2, TRIM23, TRUB1, TSC22D1, TSR1, TUBA1C, TUBA4A, TUBB4B, TULP3, UBALD1, UBALD2, UBE2H, UBR1, UBXN7, UCK2, UCP3, UHRF1, UHRF2, ULK1, UNC119, USP36, UTP20, VAMP1, VSIG10, VSTM5, VTN, WNK4, YES1, YPEL1, YPEL2, YPEL3, ZBTB43, ZBTB8A, ZDHHC17, ZFAND5, ZFP36L2, ZFYVE1, ZMYM2, ZMYM5, ZNF25, ZNF32, ZNF324, ZNF394, ZNF608, ZNF692, ZNF704, ZSWIM4
Column: 360_2023_1474_MOESM4_ESM.xlsx-Supplementary_Table_3-Unnamed_8
Caption: Supplementary Table 3 (XLSX 148 KB)

Paper: PMC9992052
